Gene lists read by software from the paper's tables and supplementary files (Rummagene). Names were converted to human gene symbols, whatever the organism studied; row order is not kept.

Genes (14): GYPE, CTSA, IL1A, PCK1, LTC4S, IL5RA, BNIPL, BCAN, TPRG1, MACROH2A1, FGFBP2, IL1R2, PDCD1, RB1
Column: ijc0135-2085.nxml--ID
Caption: the top of the PAM84 list (BCAN, H2AFY, CTSA, LTC4S, BNIPL, FGFBP2, GYPE, IL5RA, PCK**1**)  Average methylation level with standard deviation in normal controls; nonirradiated and irradiated tumor tissue are shown for the 14 validated genesGenePDCD1RB1H2AFYBCANIL1AIL1R2CTSABNIPLFGFBP2GYPEIL5RALTC4SPCK1TPRG1

Paper: PMC4298788
